Paper: PMC5505321
Source: Rummagene, which extracts columns of genes from supplementary tables. Genes are given as human symbols even where the study used another organism, and not in the table's order.

Column: v1.xml-Table_1-Target
Genes (13): ADAR, SIRT1, PML, MYC, PTPA, BCL6, EZH2, MAP2K7, WT1, JAK2, TMEM37, IL1RAP, STAT3
